Source: Rummagene, which extracts columns of genes from supplementary tables. Genes are given as human symbols even where the study used another organism, and not in the table's order.

Genes (5): B4GALT2, ENTPD5, MDM2, P4HA1, ST20-MTHFS
Column: 12967_2022_3620_MOESM2_ESM.xlsx-4_Signatures-Unnamed_21

Genes (32): AIF1, BANK1, CD2, CD3D, CD3E, CD3G, CD68, CD79A, CD79B, CLDN5, COL1A1, COL1A2, CPA3, FCGR3A, FGFBP2, GATA2, JCHAIN, KIT, KLRD1, KLRF1, LILRA4, LILRB4, LYZ, MARCO, MKI67, MS4A1, MS4A2, MZB1, STMN1, TOP2A, TYROBP, VWF
Column: 12967_2022_3620_MOESM3_ESM.xlsx-cell_markers-Table_S3_Markers_used_for_differing_between_primary_immune_cell_types
Caption: landscape of the tumor immune microenvironment across distinct histologic subtypes. Immune cells (n = 81,1**3**)  Additional file 3: Table S3. Markers used for differing between primary immune cell types

Paper: PMC9502652 (part 3 of 3)
